Paper: PMC8152506
Gene lists read by software from the paper's tables and supplementary files (Rummagene). Names were converted to human gene symbols, whatever the organism studied; row order is not kept.

Column: nanomaterials-11-01277.nxml--Grid_Size
Caption: Ra=106, Da=10−3, ϕ=0.02, N=3, γ=10, H=10, ε=0.5, and A=0.1. The outcomes are displayed in **Table 1**  Grid testing for Ψmin, Nu¯nf, and Nu¯s at different grid sizes for Ra=106, Da=10−3, ϕ=0.02, N=3, γ=10, H=10, ε=0.5, and A=0.1G1G2G3G4G5G6G7
Genes (5): BAG6 C6orf47 GPANK1 MSH5 PRB3
